Paper: PMC5146301
Gene lists read by software from the paper's tables and supplementary files (Rummagene). Names were converted to human gene symbols, whatever the organism studied; row order is not kept.

Column: VetWorld-9-1218.nxml--Groups
Caption: discussed shows that TLR5 and NLRP3 show maximum values for base substitution per site (**Table-1**)  Estimates of average evolutionary divergence over sequence pairs within groupsTLR1TLR2TLR3TLR4TLR5TLR6TLR7TLR8TLR9TLR10NLRP1NLRP3NLRP5NLRP6NLRP7NLRP9NLRP10NLRP11NLRP12NLRP13NLRP14
Genes (21): NLRP1, NLRP10, NLRP11, NLRP12, NLRP13, NLRP14, NLRP3, NLRP5, NLRP6, NLRP7, NLRP9, TLR1, TLR10, TLR2, TLR3, TLR4, TLR5, TLR6, TLR7, TLR8, TLR9
